Gene lists read by software from the paper's tables and supplementary files (Rummagene). Names were converted to human gene symbols, whatever the organism studied; row order is not kept.

Genes (257): RAB3GAP2, MACIR, TMEM217, CSNK1G2, METTL8, PAM, OPRL1, GRAMD1A, GALNT4, BKGD, FAM217B, KCNK6, TFIP11, CILK1, RCSD1, FKBP1A, RPS6KA1, PRR3, CMTM7, ACRBP, TUBGCP5, GK5, SMIM14, MACROD2, CA5B, SH3TC1, RCC2, LPCAT4, FAM78A, GDPD5, KCNK13, THEMIS2, HIP1, ACOT11, GFRA2, RWDD2A, AXIN1, SFRP1, ANK3, MTMR10, CYTH1, AFF4, SEC14L1, UTS2B, TNFRSF10B, CA10, NUTF2, TMEM51, TMEM131L, PLXNA1, ARID5B, RNF170, EID3, KLF12, WAS, RIT1, DTNA, TNFSF10, SOS1, PGM3, PRKAB2, PWP2, RUNX3, ZBED4, S1PR5, HS3ST3B1, CD48, ORC2, ZMYND15, SNW1, ZNF670, ABCA8, XPA, WDFY4, GABRE, FKBP14, MFSD2A, USP4, BCAR3, TCF7L2, GLCCI1, PLCB3, TAP1, BRSK1, NAGA, PLAA, ZNF69, FGF2, CMKLR1, TLE5, NKG7, RECK, NR6A1, ECM2, COTL1, POU2F2, HLA-DPB1, ZNF396, RPL34, PTPA, AOAH, TSNAX, UBE2Q1, LBH, PUM1, ZSCAN5A, ENG, MIA, NWD2, BANP, CD74, UBE2Z, B4GALT5, TBX21, NFIX, HYOU1, PELP1, ARHGAP30, KCNJ4, FKBP1C, PLXNA4, FAT4, PDPK1, QSOX1, RGS18, SIGLEC7, SLCO3A1, GRM1, ANGPT2, YME1L1, OTUD4, FLVCR2, SLC16A10, RASL11B, HLA-DRA, SLA, SERINC1, SERTAD4, CEACAM3, GCSAM, SLAMF8, HPS1, PRKCB, MAPK1, ABCA10, DIPK1A, WDR4, SPOCD1, HLA-A, FBXO31, SLC26A4, TRAF2, PKLR, HPSE, ADORA3, RGS19, CD52, M6PR, TXNDC16, SSPN, CCDC89, OSBPL1A, GNG12, C1orf162, RNF146, STON2, IARS2, LST1, CARTPT, ABTB2, MAX, NPC1, PTPN9, NR4A1, HMGB1, CD300A, UBE2V2, SAV1, UGP2, LMNB2, CDC45, ABCA9, ATG16L1, ITGB2, SF1, ZNF713, ABCC11, ABI2, HNRNPA3, TMEM237, LAT2, KLF16, LCN2, PBX1, CTNNAL1, ATXN7, CDK2, ABHD2, KIF21B, HBP1, CCR5, CSK, CDHR1, MPV17, RHBDF2, PCDH18, AEN, EBF1, MED15, MAP1B, SYNJ2BP, GZMK, BMPR2, ABCC3, BTN3A1, IKZF1, SLCO4A1, GNAI1, ITCH, RBM34, ZCCHC2, CD247, CEP250, PJA2, FHAD1, RAC2, ARRDC2, CFL2, EPS15L1, SPOCK1, LYRM7, NUDT6, MTRES1, PPP2R3A, KLHL27, RBM14, BACE2, TXNDC9, HNRNPD, CAV2, GALNT10, MLC1, H2AZ2, CHST3, CAPN10, FOXP1, XYLB, RYR1, C1orf50, BATF, PTEN, CCNY, C1QTNF7, TLE3, MAP3K5, MYO1G, PRKRA
Column: pone.0007231.s002.xls-omental_exon12_13_cor_sig-Unnamed_3
Caption: with positive and negative correlations with TCF7L2 assays “ex12-13” and “ex13-13a” are presented in **Tables S2**  List of significant correlations between TCF7L2 assay.(0.05 MB XLS)  Click here for additional data file

Genes (1219): RETREG2, SLC4A1AP, VPS13B, TOMM22, TBCB, DYNLL1, ERMARD, TRIM14, IPO13, C11orf58, FAM131A, HDAC9, APEX1, MATR3, DTWD1, TUBA1C, SH2D4A, ECHDC2, PAN3, FOXP1, PPT2, PIK3R2, CACHD1, IFT27, CTNNB1, SP4, TMEM260, REV3L, CDH6, CPSF4, ZC3HC1, SEC62, ACTN1, KLHL29, LSM12, ZNF521, NR3C2, DMPK, UROS, PDE5A, YTHDC1, RHOG, NUP160, SLCO4A1, TMEM79, DNAJC18, ESRRA, POLG2, ITFG1, ATOX1, CRHR1, TGIF2LX, PGAM1, RUSC2, RIOX1, DCP2, GKAP1, CYC1, LPAR6, PARD6G, WDR83OS, SOX4, HMGB1, STOML1, PDYN, RNF125, PCDH18, RALGPS2, DNAJB5, CTR9, FASTK, ZNF500, ENO1, NDUFB2, TUBB6, PNKD, VSTM2L, ECM2, SMURF2, TIMM10, IARS2, OR9A2, TAF7, AACS, PLCL1, PCNX3, ZNF578, RCBTB2, PPP1R8, SETD7, TSNAX, POLR2D, L3MBTL3, DDX6, ZNF277, ULK3, RBM34, OR1D4, SLC6A13, ZNF439, EIF4G2, ATP5MC1, VCPKMT, NBL1, KIFC3, PPP1CC, C6orf47, HYAL1, TEX264, PEMT, SHD, ZNF383, C1QTNF7, KDM3A, MRPS12, MTCH1, SYT16, DDT, RIC8A, NAAA, MOCS3, GFOD2, NCAPG2, COPRS, ABCB6, CDIPT, CTNNAL1, ZNF223, IQSEC2, USP9X, TRIP6, ATP8A1, SEC63, SCARF2, APEX2, LMNTD2, ZNF266, ATP5MGL, GALNT4, SYNJ1, GIMAP7, TLCD1, RUMY1, GTF3C3, TRIM32, CAPNS1, CCNT2, ACTR6, OIT3, SNRK, TRMT61A, TIMM29, GNRH2, CEBPA, SLC35B1, DDX52, ZNF565, VPS18, ELF3, SRY, ZNF513, BRD4, PCDH7, STOML2, TBC1D4, EMC8, ABCB7, EPHB2, ADISSP, PSPC1, SLC66A1, ZNF253, ITPRID2, MADCAM1, CALCA, IL2RG, FBF1, ZCCHC10, PPP2R5C, PAXBP1, PLS3, NAA40, TAF5, C6orf89, TAP2, ADPRS, OTUB2, PRR3, SSNA1, NRDC, ATP5F1A, TIGD2, CAB39L, AKT3, VPS9D1, GAS2L1, SLF1, SAC3D1, TRIOBP, DCAF6, GAMT, ZNF236, PSEN2, PUM1, KCTD13, SPMIP4, CHST3, CEP126, LARS1, MRPL27, MCM8, DLGAP1, MTMR7, GLMN, NEIL2, SPTY2D1, RNF170, ZFAND2B, SMAD5, MAX, GALC, APRT, CAD, ADAMTSL3, ABCA10, MSTO1, EGLN2, GOLM2, KBTBD6, C16orf54, CCZ1B, WDR70, PNKP, UQCR11, ZNF525, CABP4, SPIRE2, RYK, DHRS13, NR1D1, UBTD1, PTGES3, TACR2, ABCB10, PJA2, TSR2, BRWD1, NECTIN3, JTB, AQP3, WTAP, SKAP2, AEBP2, SNX11, TMEM150A, RIMKLB, STIM1, FBXO11, IPPK, NFIL3, TMED8, ST8SIA6, GPD2, PNPO, IL11RA, ATAD3A, NOMO3, DOCK10, PTPRK, MTA3, SKI, PLAGL1, PLPP6, PDGFRA, PDCD11, ZMYM5, TLX2, TAS2R4, CYP4V2, RNF7, KRT15, ATXN3, ARPC5L, ABHD18, YIF1A, PIK3R4, EDRF1, KRTAP5-4, GTSE1, STX1A, TGFBRAP1, ZC3HAV1, KRTAP7-1, MBD5, NR2F6, FAM217B, GGN, RMND5B, TAS1R1, MYH6, AMIGO2, TMPO, USP25, DGUOK, MRPL20, PRRG2, DTYMK, YWHAB, KIAA1143, MON2, SASH1, RAB3GAP2, ANGPT4, FASTKD4, IFRD2, RWDD2A, BACE2, OR5V1, RBM43, NKX2-5, GTF3C2, OBSL1, LRRC41, SLC25A52, RBL2, PHLDB3, IGSF8, SIGLEC9, CYP11B1, VPS45, REPS2, DDX1, COPS2, SMARCA2, CELF4, DUS1L, METTL18, SMAD4, SNU13, ERCC5, MRPL37, DNAJC24, SNRNP40, RRP9, ZNF558, DUSP19, ZNF404, HCFC1R1, EIF3H, IK, MBTD1, PYCR1, PCMTD2, EIF2B4, ILKAP, OR1E2, NEK6, RBMS1, SLC26A1, RMND1, USP44, UBE2V2, PAIP1, GNG12, ANAPC4, ZNF14, GNLY, FZD2, KLHL25, ACOT8, H4C2, PLEKHA4, LRFN4, PSENEN, STX6, ATP5ME, NOP10, NRG1, MMGT1, ABCC9, LGR4, LAMB1, CCDC15, REL, ZNF532, STARD7, SPART, TLE4, ZNF396, VGLL3, WDSUB1, QPCTL, ACBD5, TBC1D22B, ZMYND11, UCK2, COG5, NME1, ZNF302, SERPINB6, CSF2RB, TLCD3A, ARB2A, SLC44A1, ZFP36L1, WNT7A, GBX2, ESYT2, MAN1A1, TRIP4, SEMA4F, BTBD3, RCC2, PRMT2IP, HPS5, STAG1, YKT6, ZBTB7B, GAB1, FAM13A, MRPL49, CLPX, RAPH1, SERTAD2, PCBP3, MTCH2, SIAH1, UNG, CYRIA, CSMD2, LNPEP, PHKG2, HLA-DOA, UBE3A, SCFD2, PGAM5, ZNF789, SPATA7, CHD6, HERC5, MACROD2, BMP1, FXYD2, ZNF706, TWNK, AHDC1, MRAS, CIART, HM13, WDR4, ZNF385D, ZNF593, PPM1K, CAPRIN2, NBR1, COQ7, FRAT2, ZNF559, PODXL2, RAD21, POMGNT1, LRRC9, SMUG1, HERPUD2, RBM4, INTS12, USP22, TCF7L2, PDF, NCOA7, ALKBH5, ZNF140, NDUFS8, ING3, MBNL1, GPR162, CDIP1, LAMA2, B4GALT6, GRAMD1C, TREX1, VPS41, ARHGEF10L, YIF1B, GORASP1, RNF187, IFT38, TENT5A, OR9G4, NFAT5, GDAP1L1, CIAPIN1, FOXD3, DSE, PKLR, MROH8, CHCHD4, ARHGAP24, PIGM, SIX6, NUDT22, NICN1, GPRASP3, NPB, PLEKHA5, IFIH1, NUTM2G, PPP1R12B, C11orf24, SEMA6D, RBM23, ATP7A, ACVR1, NES, CILP2, KCTD9, TNFSF10, NKD2, KLF13, VARS1, ANKRD9, MTRES1, APPBP2, H3C6, PCGF1, EPS15L1, ADGRL2, OR10G8, DYNC2H1, PTDSS1, TSPAN32, HINFP, CLN6, ANKRA2, EPS8, MINDY2, DERL2, S100PBP, ANKRD13D, ANKMY2, PAPPA, WTIP, NFATC4, SPATA13, POLD2, PRKG2, PKM, OR10S1, TIMM8B, HOXB13, HGH1, CYP26A1, SERPINH1, EBP, LRIG3, CLIP4, CDADC1, BBS10, PIK3C3, CD82, SCUBE3, CRELD2, RAP2C, SNRNP48, ARHGEF16, NOMO1, ACKR1, SLC3A2, PRAMEF2, AAAS, FBLIM1, FARSA, DDX49, TMEM245, TNFSF18, UBE2Q1, CAPRIN1, ZNF485, SYNE1, LETM1, RABEPK, NLGN2, COPS7A, CYTH2, ABCA9, TRIP12, ANKRD44, MGME1, FER, WFDC13, EIF2S3, PIP4K2B, CYB561, GMCL1, AP2A1, LYRM7, POLN, ATXN7, GOT1, CNTF, SYAP1, EDARADD, HBP1, NEDD8, TMEM101, PNMA3, AHNAK2, PLXNA4, SLC52A2, SSPN, ELP2, GDAP1, ENTR1, TMEM258, ZFAND5, RHBDD3, AKAP7, UBL4B, TRIM27, RABGAP1L, STX10, KRTAP4-4, RAD1, ASPSCR1, POLDIP2, NBPF11, ZFTRAF1, APOO, CMSS1, URM1, TLCD5, THAP10, UQCRQ, METTL8, SNAPC1, NABP2, UNC119, NMBR, RPS6KB1, TAF1B, XKR8, TRIM35, RNASE4, CLCC1, NUP133, CAMK2D, GALNT7, DUSP21, CNTNAP1, KRTAP10-3, SEZ6, ZBTB10, LRRC45, CELA3B, TNRC6C, TGDS, DCLRE1C, AGO4, SFN, MCC, CILK1, ZBTB24, BOLA3, FAM222B, ABHD5, TLE5, PDE7B, UQCC2, PLEKHJ1, NRG2, MITF, PGA5, CREBL2, SGIP1, H3C7, PCDH11X, KCNAB1, IQCB1, PTEN, CGB5, MEA1, UBE2Z, FKBP1A, GZMM, HNRNPH3, ZNF66, DIP2B, SS18L1, CDC42EP4, PML, CBX2, SCML2, DYNC2LI1, KCTD18, TM9SF1, NPHP3, SLC22A8, ANK3, NAE1, MRPL14, TMUB1, CHMP7, SLC9A3, FAAH, SENP3, MIB2, CEP20, HECA, ERAL1, ZNF511, NGLY1, DDX28, CDC42SE1, VSTM4, NCOA3, RAI1, IZUMO4, CCKBR, KLC3, GCFC2, RNF166, CCDC25, REPIN1, TTF2, PPP2R3A, ALG13, CRYBB3, HGF, RBM41, SSTR4, KIR2DS4, RPS19BP1, SPG11, RPRD2, DENR, KRTAP6-3, GNAI1, ATP5MF, OLA1, CLPP, SLC25A39, PNPLA3, ZNF670, THAP11, ATP11B, CYP4F8, LCN12, HSD17B10, KIZ, TSEN54, TEAD4, ELOF1, SOWAHC, CALD1, GFUS, VMA22, PEF1, ZNF791, CDC25B, TMEM131L, HDHD5, UBE2I, KRT3, FAM120C, SPRING1, THAP8, IQGAP1, OPN5, MON1A, B3GALT6, RDH13, TATDN3, RECK, TMIGD2, DPH1, NDUFA2, LLPH, TAX1BP3, MFF, TRAF2, GTF2H2, EXTL3, SNX1, XPA, DPH7, MAP2K3, GLE1, C1orf174, RPP25, ZNF324, ZNF652, TMEM185B, EIF2B2, ATP8B4, CLN3, PTPN13, IKZF5, ZSCAN26, HNRNPAB, PSMD9, KRTAP9-3, NWD2, TIAL1, H3C8, BRD9, CALR, CCNY, PTMA, OXR1, GATAD2A, CARF, MTPN, ADAM17, XRN2, NOMO2, G6PC3, ALKBH4, COPB2, UBE2G1, RHPN1, PRKRA, SLURP1, PSMC4, IRAK1, ADH1B, SSB, MPIG6B, KCTD5, XPO5, SMIM14, LRRC51, ZNF75A, BAZ2B, PHLDB2, ANAPC15, AVL9, SELENOP, PCDH11Y, TFPT, RSBN1L, GPRASP1, HNMT, DONSON, HLA-DMA, DDX54, PURA, FKBP1C, TMEM161A, SLC25A5, ERLIN2, ITM2B, OR14A16, ZDHHC24, BRD8, RHBDL1, SPAG9, SATB1, STX12, SEMA4B, ROMO1, ZNF222, HLA-A, RAB11FIP2, FKRP, SYDE1, SAV1, KDELR1, EIPR1, GMCL2, PRIMA1, PFDN2, BAX, DDX11, EPN1, TMEM255B, ARHGAP5, PPIB, KDM4C, DPY19L3, GAREM1, PLEKHH2, H2AZ2, NCKAP1, MBD3, HYOU1, EXOSC4, MRPS31, DNAJC3, ALYREF, HEATR5A, ASNSD1, NAGLU, NEFM, TATDN1, TMEM147, F11, NCS1, GMPPB, GPR101, DPM2, PEX1, HMGB2, HAGHL, ZCCHC4, SLC25A22, DPH2, TC2N, YME1L1, RNASEH2C, PGF, NAA35, EVX1, GPATCH3, TIAM1, FGF2, NOX4, PTPA, FANCI, EBF1, FUBP3, NDUFB1, ADAMTS14, UTS2B, GNB1L, DENND4C, ZNF207, SLC35A2, NAP1L3, ZCCHC7, NOP56, GRM2, TAB2, NMUR2, FAT4, SCAMP3, DOLK, DCTN4, KCNF1, KLHL24, VIRMA, CIAO2B, KLHL17, KRTAP5-9, SHB, AHSP, SNW1, SMG5, ENPEP, CBX3, MRPL53, SREBF1, RBMXL1, TATDN2, SERINC5, RFTN2, YY1, PHPT1, ALDH1A1, RIOK3, ZNF608, TARS3, TMEM181, DUS2, TMEM177, PLEKHO2, CIAO3, SLC25A11, CLASP2, CUL4B, ABRAXAS1, SYF2, SYPL1, TAAR5, DAOA, TRA2B, NFATC2, PTK2, CDK4, EHMT1, NUDT16L1, CLDN12, MAPK12, LMBRD2, CDC73, SLC35D4, AASS, SERINC1, ESR1, SYNGR1, RAPGEF2, NXNL2, SSBP4, ESR2, NHLRC2, NUP85, LIMS1, B4GALNT1, ZNF43, PVR, ICA1L, BCAS2, MED15, ATP5MJ, SLC39A3, LRP11, METTL15, CCDC92, ST6GAL2, IFI27L1, CFAP410, MLLT6, DPAGT1, SSR3, HDAC11, MTX1, IKBKG, EDNRA, FANCL, GPD1L, SEC24B, CCDC170, TUBD1, RHOD, KLHL27, NKIRAS2, BYSL, ST7L, TMEM237, SURF4, TSPAN18, IL38, SMTN, IPO4, CCNE2, CHMP2A, ELMOD3, OR6C74, NR2C1, BOP1, CHRNB1, ZBTB47, SIGIRR, EMC6, HNRNPA2B1, ANKRD39, TSLIG3A, PAM, GUCY1A1, BMAL1, ADH1A, TENT5B, EIF2A, CAMKK1, MUL1, OGT, COG8, ARF3, MOB3B, TSPAN6, LMNB2, UBE2B, SIMC1, HDAC2, NUTF2, HSD3B7, LUC7L2, GK5, BCL2L14, DOLPP1, HSDL1, C5orf22, FAM241A, COA3, NOPCHAP1, SLC2A6, COX8A, CTH, BRIP1, INTS6L, OSGIN1, TXNDC16, EFHC1, ARHGEF6, HIC1, FBXW10B, NFIA, CSNK1G2, CD302, ZNF414, PNMA6A, ANKRD17, GBA2, EFEMP1, TRIM47, TUBGCP5, OR10W1, PPARA, GPALPP1, TOR1AIP1, RBX1, PMPCA, NDUFA11, TPD52, ZNF426, PTPN9, RRM1, WSB1, POLR3D, SLC35E2B, IRAK4, MED23, SERBP1, WDR19, MANEAL, RPF1, WAC, RAD54B, UBR5, EIF4G3, ZNF45, WRAP73, MAP3K6, GPR27, G6PC1, SF3B1, ZDHHC21, RNF31, PKD2, MVB12A, ORC2, PRIMPOL, CDKN1B, SWI5, PIP4P2, MRPL23, UGP2, POLR2J, YTHDF3, DNAJC5, CCNL1, DCTD, MCRIP2, MIER3, CDIN1, RASAL2, PPP4C, USP9Y, SIGMAR1, TRABD, WDR5, PABIR2, B3GALT5, JMJD4, ARMCX5, APBA3, TIGD5, TRPM2, E2F4, AANAT, DOK3, PSME3, NFIX, NKX2-6, ZNF787, TOMM40L, PUS1, RSAD1, C22orf15, MAP3K5, BBS4, RNF146, EPS15, AGTPBP1, KRTAP1-5, TSPAN17, LYPLA2, RCOR3, SAMD11, NDUFB3, FABP3, TCEANC2, NFIB, NANOS3, FSTL3, SLC35A4, SDHC, PREB, LDB1, GJA3, ADRM1, CXXC5, NCBP2, ITGB3, SH3PXD2B, LRRC20, ABCA8, CYBRD1, BLOC1S5, TMEM106B, SEC61B, SBNO2, BANP, PTRH1, TCTA, POLR2F, CAMTA1, GRWD1, ATM, ATP2C2, COX10, RBM26, ABCA6, ADORA1, NCLN, ERLEC1, CCNG2, MED1, GLOD4, ZKSCAN1
Column: pone.0007231.s004.xls-omental_ex13-13a_cor_sig-Unnamed_3
Caption: negative correlations with TCF7L2 assays “ex12-13” and “ex13-13a” are presented in Tables S2, S3, **S4**  List of significant correlations between TCF7L2 assay.(0.17 MB XLS)  Click here for additional data file

Genes (612): USP26, OR52E2, OSER1, TRAFD1, PER2, SLC6A20, PAGE3, NIPBL, LMTK3, TMEM68, VAPB, LRRK2, MCFD2, NEU1, TRMU, MLLT6, CAMSAP3, FBN1, JCAD, BCL6B, YTHDC2, MGME1, ABHD16A, OR1N2, COMT, DCBLD1, RMND5A, JPH4, P4HB, HTR1D, SLC24A2, CNOT6L, ANKRD12, HSDL1, CEP295, P2RY8, C15orf40, ZNF749, FREM1, SLC39A13, SUPT7L, ASPH, RPL34, IGFBP7, H1-4, SLC9A5, MBNL2, SLC9A3, PCDHGC5, ULK4, ORM2, WIPF3, RSRC1, COX6A2, KRTAP10-9, RCC1, SMCHD1, XPO7, METTL16, ZNF678, CHRM2, LLPH, LYVE1, SLC35E2B, EPCIP, ANKFY1, ALG12, CD27, DCAF12L2, IFNGR2, MSX1, COL13A1, CDC14B, SRPX2, P2RY4, SFRP4, RPL8, TNFRSF11B, FBLIM1, NFATC2IP, DUSP19, HES2, PNLIPRP3, C9orf152, DBNDD1, PSEN1, AP4M1, PCDHGB1, ARL4C, GHRL, ZNF331, JPH3, EXTL2, UHMK1, LILRB5, EVC, CAPN2, TNFRSF21, PLA2G5, SMARCB1, KIF20A, SNX24, OR5V1, SLC17A1, CHIC2, CYP2U1, CYP3A7, ZGRF1, FAM167A, PDSS1, PCDHA10, TNRC6B, BICRAL, GSDMC, GOSR2, DEGS1, STX19, SLC11A2, FGF8, BRCA1, DHX33, SPAG16, CSPP1, PLSCR2, CEP78, THBS3, POGLUT2, OR5M8, PCDHGA12, HK2, RXYLT1, TOMM40, OR52A5, BAGE5, SF3B3, RGL1, RGS13, LRRTM4, CORO2A, ANO8, OR14A16, TNFRSF10A, FAM219A, ZFC3H1, HPF1, MLH1, MBD1, APBB3, CCDC34, SKP2, ROCK1, CTAGE4, TXNDC15, ABCF2, MORN4, NADSYN1, PTPN5, SRSF1, RBM8A, ST6GAL2, CFTR, ETV3, MAK16, SCG2, CKLF, FBXO11, GASK1A, BPY2C, ST3GAL4, FLT4, DIDO1, SLC7A2, USP3, LMBRD2, LMTK2, FAM47B, LHFPL4, DNAAF2, PIP5K1A, RIPPLY3, IFT43, SLC52A1, SNX1, TMEM242, FAM162A, NBPF3, KCTD18, CLTA, PCDHGB6, DHX35, GAL3ST3, RBM28, KRTAP1-5, SNAP25, FPR3, DNM2, DMRTA1, PCDHGB3, RORA, SYNE1, TUBGCP3, PABPC1L, GOLM2, TAFA3, RIMKLA, C1orf105, GALNT9, DHRS2, PCDHGA2, TAS2R4, ANKS3, UBA1, WARS1, HDC, CEP128, ARPC2, SAMD9L, ANP32B, RHOQ, APLNR, TMCC2, CDC14A, BICD2, STK38, BCAP31, TSC22D3, SPSB2, PSMA4, NHEJ1, TM2D1, MAGEA6, SCAMP1, FBXW7, JAK1, PAK1IP1, EIF5A, GLYATL2, EML4, ELF1, CBX2, SAP30BP, HCN4, KCTD6, KRT6B, LDAF1, SNRPB2, PHYKPL, CNGA3, BECN1, UGDH, EXOC5, NSD2, SIRT2, TAOK1, KIR2DS1, UAP1L1, ZMYM6, CCDC80, CASP6, TUBB1, CERCAM, TENT4B, FAM221B, PLA2G1B, SPTLC1, STK32B, R3HDM2, FBXO4, NTAN1, PLCB4, SLC39A1, VCY, HDAC8, PLAAT3, GDI1, ZNF93, LOXL4, IGFBP2, CLDN5, PAM, PABPC3, MAEL, MIEF1, PHF19, MYLIP, SPEM1, RSRP1, ADAMTS1, SLC25A15, ADCY6, NFE2L2, ZNF692, NLGN2, PCDHGC4, PCDHGB4, FBL, KIFC2, MYL7, SLC60A1, PRKN, MAGEA8, BAGE4, SFMBT2, DEFB104A, SPATA32, BRD8, HCFC2, PCDHGB7, SLC26A2, TADA3, RABGAP1L, KRTAP10-7, PA2G4, RBM33, GDA, CDK20, MMP16, ATF7, NRG1, JAZF1, NBR1, GXYLT1, RBMY1F, PIF1, ZFY, BMP4, MAP1B, OR5H14, BBS5, PCDHGA3, BBS4, GGT1, SYTL2, MIB1, EIF4G3, BEST1, ADGRA2, POMT2, OR4M2, SAAL1, CNGB3, GARNL3, ADGRF5, AP3B1, CORO1B, SIAE, MIMS2, PCDHGA4, PCDHGA8, DPP9, NBPF1, DNAJC1, ADAM33, LPCAT1, GSTA5, HIVEP2, EXOSC6, TAS2R10, MYH6, TMBIM1, TAS2R39, SATL1, NT5DC3, URI1, TPT1, ATRN, CDC37L1, ARHGAP27, ZNF780B, SLC7A6OS, PRMT2, MAPK1, UTP20, WDR53, IKZF1, ZNF366, CATSPERD, BCL2L14, DAZL, ZNF697, DPM2, LILRA6, ANGPT2, HTN3, MKNK1, USH1C, MCU, KDM4C, CMTM5, VWF, MARVELD1, PTHLH, ITGB1, WDR70, CBL, SCGB1D1, ZNF324B, MOB3C, BCL2L10, KIF16B, ARL14EP, ERCC3, NR4A3, RPL13A, EFNA1, GLT8D1, EFS, GABRE, SEC14L1, RAB23, IER5, CLCC1, INTU, SLC27A3, PCBP1, CD3G, PARP4, RNF213, AMBN, DYM, CLDN18, PCDH19, SLC9A9, OR7G3, DLG3, AK1, ASCC2, AMFR, FHL2, RASA1, RASA3, GLG1, KMT5A, RPAP2, ADAMTS18, AQP1, MXI1, MTMR6, PTCH2, BHMT2, CLBA1, SUPT16H, PCDHGA5, AP1AR, FSD2, SNPH, CFHR2, MEF2C, DAW1, SFTPA1, NUP188, BDNF, BRD1, PCDHGA6, FBXL2, CPNE2, SLCO1A2, CDC42EP3, SCARA3, KCNC4, SYT2, SNRNP70, CXCR4, LNX1, TMEM132B, KLK3, LRRC55, HMX2, ANKRD46, DZIP1L, ZFP36L2, RFXANK, LGTN, TAF8, FAF2, SDF4, TRPM3, CCKAR, GABRB2, CCL13, LZTR1, INSL4, NOL4L, GNG2, GUCA1C, UGT1A8, IGFBP3, MCM9, HLA-B, ARL4A, PDAP1, BMP6, HLA-A, FAM222A, PPARD, PCDHGA1, TYR, APOA1, THADA, CRYGA, OR6T1, UCKL1, JKAMP, UBE2A, MYOM2, GINM1, TRIM38, CDK10, GRIP1, ZNF664, UGCG, BAGE3, SRRM1, TAT, DISP1, CDKL5, PXT1, FUT1, BLTP1, RSBN1, PAX2, HFE, HOXC5, MET, YAP1, BOD1L1, PPM1D, RHOJ, LRRC38, TSLIG1, KRTAP5-8, HLA-C, TTBK1, SMYD4, TARBP1, TSPAN12, CDC42BPA, TTI1, DENND1B, TGS1, ZFAND4, MED11, CXXC4, PLAC1, PCDHGA7, OR5AP2, FATE1, ERN2, TSEN15, ZNF514, RESF1, LTBR, OR10G7, MECOM, PDCD7, FAM78B, PLPP6, IL3RA, PCDHGA9, NR1I2, MMEL1, OR51A4, PCDHGA10, FKBP15, TCAIM, TUT7, PCDHGA11, ACTN2, PCDHGB5, OLIG3, CHST6, PAXBP1, FOXN1, TJAP1, CEP85L, TDRD7, CASP8, RAB3C, PRDM7, DCPS, PTMA, SIRPA, SLC25A36, CPLX4, JAG1, TAOK3, ACTR5, LRRC73, PCDHGB2, TUBB2B, VPS45, PAPPA, RPS6KA2, PDE3B, ZNF669, GPATCH4, KANK3, MNT, WDR31, SYT7, CLN8, NR1D2, RP2, TDRD10, LGI2, S1PR2, GTF2I, CHRD, MKKS, STARD13, CDADC1, ZC4H2
Column: pone.0007231.s005.xls-ex13_13a_subq_cor_sig-Unnamed_3
Caption: correlations with TCF7L2 assays “ex12-13” and “ex13-13a” are presented in Tables S2, S3, S4, **S5**  List of significant correlations between TCF7L2 assay.(0.11 MB XLS)  Click here for additional data file

Paper: PMC2747626
